Paper: PMC9357337
Source: Rummagene, which extracts columns of genes from supplementary tables. Genes are given as human symbols even where the study used another organism, and not in the table's order.

Column: 12859_2022_Article_4855.nxml--geneID
Caption: Table **3**  BRCA essentiality resultsRACGAP1MIB1EZRPCNATUBG1CASP3PKCDELTASDC2BIRC3GNAI1
Genes (9): BIRC3 CASP3 EZR GNAI1 MIB1 PCNA RACGAP1 SDC2 TUBG1
